Gene lists read by software from the paper's tables and supplementary files (Rummagene). Names were converted to human gene symbols, whatever the organism studied; row order is not kept.

Genes (19): AP3B1, ATM, C6, CR2, DCLRE1C, DOCK8, IFIH1, IRAK3, LIG4, LRBA, LY9, LYST, NLRP12, NOD2, PSTPIP1, RNASEL, STING1, TTC7A, UNC13D
Column: fcimb-14-1444216.nxml-Table_2-Gene

Genes (8): DCLRE1C, DDX60, DOCK8, IFIH1, LY9, LYST, RASSF3, TMEM154
Column: fcimb-14-1444216.nxml-Table_3-Gene

Genes (83): ACP5, ADA, ADA2, ADAR, AP3B1, ATM, C2, C6, C8A, CARD14, CD163, CD84, CFH, CFI, CLPB, CR2, CYBB, DCLRE1C, DNAJC21, DNASE1, DOCK8, IFI44, IFI44L, IFIH1, IFNA21, IFNA4, IFNA6, IFNAR1, IFNB1, IKBKG, IL10RA, IL1RN, IL22RA2, IRAK3, KMT2D, LIG4, LPIN2, LRBA, LY9, LYST, MALT1, MCM4, MEFV, NCF1, NCF2, NLRC4, NLRP1, NLRP12, NLRP2, NOD2, OAS1, OAS2, OAS3, ORAI1, PEPD, PIK3CD, PIK3R1, PLCG2, PRF1, PRKDC, PSTPIP1, RAB27A, RAG1, RNASEL, SEMA3E, SH3BP2, SLC29A3, SLC37A4, SOCS1, STAT1, STING1, STXBP2, TBX1, TFRC, TLR6, TNFRSF13B, TNFRSF1A, TPP2, TTC7A, UNC13D, UNG, XIAP, ZAP70
Column: Table2.xlsx-Supplementary_Table_2-MIS-C_genes_panel

Paper: PMC11750811
